Paper: PMC13754600 (part 10 of 10)
Gene lists read by software from the paper's tables and supplementary files (Rummagene). Names were converted to human gene symbols, whatever the organism studied; row order is not kept.

Column: 43587_2026_1247_MOESM8_ESM.xlsx-CDKN1A_or_-_genes_per_tissue-Unnamed_2
Genes (1678): NFKBID GTF2B NRDE2 GRPEL1 MAP2K3 TRIO MDM2 ARL6IP1 ATP2A2 PPP6R1 SSH1 CREB5 VPS26A ETS2 TUSC1 TPM4 HLA-DQB1 LAPTM4B LUC7L CD55 SRSF3 TINF2 ETV3 KLHL36 PTPN2 MIDN PPM1D CD36 ATP6V1D RELB RBM42 CENPX MED19 SNRPA SULF2 ERI1 TUBA1A RHOU HSPA4 SBNO2 NDUFA2 CEP350 EIF3G TRAPPC6B SLC38A2 RAB21 ACKR1 GRAMD1A SLC25A33 PSMD6 CP TRIM33 URM1 SFT2D1 FEM1B STAT6 CREBRF MKNK1 TUBA1C PRCC CTNNAL1 INTS12 ARHGAP26 MGAT1 PTP4A2 RYBP PPTC7 PLEKHO2 MORF4L2 RSPRY1 KHDRBS1 VMP1 E2F4 RAB5A CDKN1B MSL1 UBE2G1 SNAI1 TICAM1 TP53RK PPP1CB TFPI2 GFM1 ARHGAP23 AP2M1 SLC2A3 PGD SLC10A7 CYP1B1 RHOB VIM MAP3K2 SDF2 CSF1 CEBPB TOMM34 RFTN1 PACSIN2 PTPN14 IER5 ACTG1 PPP1R14A DENND4C C19orf25 MTRF1L ABL2 NASP IFIH1 SBDS ERVK3-1 RASIP1 PLOD2 CPEB4 NR4A1 KANK1 CLU EIF4H GNPDA1 DNAJB9 LIX1L POLDIP2 ZSWIM6 CDKN1A ITCH ARL5B TWSG1 ARF4 C9orf78 PAFAH1B1 ASAP1 SEC23A PLPP1 ZNF385D UTP4 LEMD2 SCYL2 AQP1 TMEM70 TSHZ2 RBMX2 DEDD2 RAB7A CNRIP1 SELENOT MSN ARHGDIA RALGDS CUX1 NECTIN2 UBN1 RNF19B NUDT4 PIM1 IDH3B TNFAIP2 BTG1 ZNF721 HLX UBC IL1R1 CPXM2 AFF4 TMEM43 PPP1R15B THOC6 STAU1 TRIM25 FSTL1 CASP3 SPECC1 PLEKHG2 LACTB MALSU1 SAMD4B GYG1 SLCO1A2 SHISA5 BMX ZPR1 MAP2K1 TM4SF1 NOVA2 IQGAP1 CXCL2 RAB8B LYRM1 CSE1L HSF1 HEG1 ALKBH2 KXD1 SINHCAF INSIG1 ARHGAP24 VTI1B ENSA DPYSL2 USP9X FAAP20 HLA-E UGDH CEBPD ATF3 PGK1 STX5 AMD1 RBPJ SPRY2 GPCPD1 AKIRIN1 PAN3 TRA2B KPNA4 ICAM2 SPSB1 CFAP36 FILIP1L ALAS1 BLVRB GLA SHOC2 CLK1 KDM5B FNIP2 SYNJ2 PER1 ERLEC1 ILF2 DCP1A AP3B1 MIEN1 CLDND1 CAV1 ITGA2 LIMK2 SOCS1 TOP1 UBE2R2 SARAF ING1 MLX CPNE1 GCLM EZR HLA-DRA GORASP2 CD9 BCAR1 PLSCR1 TERF1 MDH2 EIF4A3 BCLAF1 B2M GIMAP6 ILK ZFAND5 BCL10 RBM7 CDK17 HLA-DPB1 CPNE8 NUMB PPP3R1 IER2 FGR TIFA UGCG TXNDC12 BTG2 INPP1 PLIN2 NFKB1 PTMA ITPRIP NXT1 KLF4 PRR13 ANAPC11 TAF1D PRRC2A POLR2A LMNA CHD4 OTUD4 SF3B3 RTF2 HSP90AA1 PITPNB PTPN1 SF3B1 EXOC1 MTMR14 ZNF593 LITAF LSM7 USP53 YIPF5 COPS9 CTDNEP1 PDIA3 PABPC1 CLIC2 PARP14 ZEB1 ACAA1 HMGXB4 ZFAND2B HAPLN3 ERGIC2 MTHFD2 TEAD4 CSNK1E CXCL12 NCOR2 RIOK1 KLHL29 PTCHD4 BET1 FLII MAST4 NAV2 POLR2E SLC75A1 LLPH AHSA1 GCH1 TGM2 HSPB1 MCTP1 NFATC2 CHMP2B SZRD1 KLHL5 MAPK1IP1L RING1 BRD9 REX1BD GNL3 SREK1 RLIM CHD1 ANXA3 GPRC5A UTP11 DUSP5 MRPL42 FBXO34 TMEM184B SNX2 UBE2Q1 TMBIM6 DNTTIP2 IK DNAJB14 ERP44 RBFOX2 ZBTB2 TNFRSF10D LUZP1 HMGN3 KLF2 FAM76A IER3 HLA-DRB5 SERBP1 RND1 CNN3 SDCBP GNAI3 NDUFAF4 RLF CWF19L2 GLYR1 TCP1 BLOC1S2 CITED2 EIF2B4 HSPA1B DEPP1 NAMPT EIF3L RSL24D1 NAA15 EXOSC8 ANKRD37 HLA-DRB1 COA4 MTHFD1L CCDC107 ISG20 ARL2BP PPM1A SLC20A1 POLG RPAIN NR4A2 SAV1 ADIPOR1 RCL1 CDC27 NOLC1 PCSK5 STX12 DYRK1A RILPL2 DDX5 LHFPL2 EIF3F FOSB DYNLRB1 PLEKHB2 PMM2 ERCC1 ELL2 PLEKHM2 ARL6IP6 SMIM7 TSPYL2 CELF2 DGUOK NOL10 REV1 IFNGR2 CCL2 RFX2 SUB1 WNK1 TRAF7 TNIP1 DYNLL2 PNO1 FIP1L1 CENPB ALG13 CMTM6 RBM8A BAG6 DIAPH2 PRKD3 RAMP2 CCAR1 NR1H2 CDC73 UQCRC1 SLC9B2 ABHD5 TACR1 CARD19 ILKAP TSR3 SERPINE2 RIT1 YY1 DUSP3 STC1 PDLIM1 KMT2C CDC42EP3 BCR BZW2 CCND1 BCL6 HLA-A COMMD2 WRN AFAP1L1 JPT2 HMOX1 STXBP3 STARD3 RNF2 PIM3 NEDD8 SAT1 DNAJB6 HOXB9 TM2D1 ZBTB7A EIF3D TOX4 PPFIBP1 UTRN CLTC CD93 FOSL2 NIPA2 MCM7 TCIM YTHDF2 XRN1 CREM ATP5F1C USP10 RAP1B IFRD1 DDX3X ECHDC1 SLC3A2 RALY SLC25A36 GLRX2 SCPEP1 RCOR1 TNFAIP3 GTPBP1 TUBA4A SF3B4 UBE2S PKIG HOXB2 FRA10AC1 EIF4G2 PPP1R3B MED24 SELENOW MTPN S1PR1 SNRNP27 DUSP1 GNA12 CFH ACSL5 PAIP1 TXNIP SPRY1 PKNOX1 MAPK3 UTP18 UBR4 ZNF302 RAP1A ASXL1 ZCCHC8 NDUFB6 UBALD2 SLC35G2 PELO PUF60 MFSD12 CTCF BARD1 HECTD1 ELF1 MAFK AIMP1 COX8A MAT2A SMIM15 NDUFS2 CCDC137 WDR33 HNRNPF TIPARP TRIB3 MLF2 LMO4 GTF2H1 CD164 PHC2 GRB10 CD59 LSM12 MET ODC1 CCNL1 ARF6 BAG1 EVA1C PINK1 SLC35B1 PNPLA2 CLPP RAB11B ZC3H12A SCARF1 PEF1 SNAPC1 LHX6 TEAD1 SSR2 B4GALT3 KRTCAP2 FADS3 ASH1L IPMK MSX1 TBC1D1 S100A11 IKBKB PLEKHG1 ELF2 CIB1 ZNF787 TRIR GPR4 SOCS4 FNBP1L THBD COPRS ELOC RRAGC ID3 FAM110D HIVEP2 GSK3A SUSD6 FDX1 TXNRD1 BMP2 VPS37B RNF115 VDAC2 NNMT PPP6R3 TPST2 PPIF PGRMC2 NDUFAB1 MYLIP MSRB3 ZBTB38 MYC DLL1 LRRC59 SPTY2D1 ATP5PB ECE1 RYK AAMP TNFRSF10B SERPINB1 PLPBP CCNT1 SVIL SIRT2 NBL1 TCEAL3 CCNH RNH1 BTF3 GNA13 VWF TAGLN2 EIF4G1 CDC37 DCUN1D3 CAV2 FOS GMPS MAP3K3 CYSTM1 SEMA3G BRIX1 MACF1 KSR1 STRN4 COX7B SRPX TFAM TLE1 SOX18 SIN3A STAT3 TEAD2 TRIM16 HSPA8 CLDN5 RCAN1 NFKB2 LYRM4 NMT1 SLC30A7 BDKRB2 TUBA1B UAP1 ZNF791 NRDC HSPB8 RELA PDLIM3 LTBR STOM SHB TIPRL MYOF XPOT PFDN2 NOP58 TIMP3 STAT5A RAB4A CTDSPL2 TAF10 LDLR DESI2 SPRY4 JUNB ATP6V1C1 U2AF2 TPP2 WTAP RAN SOX7 UBTD1 CLEC1A CFAP298 CCSER2 LRRC32 JMJD1C KANSL1 NFYC MLXIP ADAMTS1 SELENOF IRAK2 MIMS1 SCML1 STARD4 NUFIP2 MCL1 TCN2 HIGD1A PCF11 CEMIP2 CALCOCO2 ARGLU1 TRIP12 RNF187 SS18 MRPS28 ADRB2 TMEM273 SMARCA5 TAP1 NDEL1 PSMD4 ZBTB43 DPY30 LMAN2 SNX7 BAZ1A RAB35 SSB FCHO2 YES1 GBP3 CDC42EP2 KDSR PERP CSGALNACT2 SLU7 TRIM22 NET1 BBIP1 ICE1 SRSF4 MCRIP1 SPAG9 PGAM1 IL13RA1 EEF2 NSUN6 SLC25A25 ARL13B RSBN1L CX3CL1 ADAMTS4 ITPR1 TMBIM1 CLOCK MEX3C ACIN1 GSDMD TVP23B PANK2 FOXO1 ITGA5 MOB2 PAF1 PNPLA8 WIPF2 ZNFX1 CCDC90B ACTN1 EBNA1BP2 ADGRL2 GADD45A PLPP3 SERTAD2 SNX9 CBLL1 OTUD5 PFKL KEAP1 CRK PRPF3 ADAMTS9 REL ITPKC UBE2N TAOK3 UXT MCRS1 NCKAP1 SVIP VCL CYCS APH1A GABPB1 ERO1A RNF122 RASSF1 SLC4A7 JUN RAB27A ERRFI1 B4GALT5 SHROOM1 B3GNT5 KCTD12 POLR1D HMGXB3 LSM2 ARRDC3 PPP2R5E CRTC3 GNB2 HUS1 AATF SH3GL1 GPS2 RASSF8 SSH2 RAB18 ADAM17 NCOA7 DNAJB1 PRNP PEPD FKBP5 NSMCE4A FBL DVL3 ARFGEF1 CTBS DAB2 STX11 SASH1 SAR1B SEC16A LARP6 DLGAP4 CFAP20 CCNDBP1 FBXO7 AKAP12 CSTB BRD2 MPZL1 SYNPO INTS11 ARPC4 DYNC1LI2 CD83 YIPF4 HSCB ENO1 SOCS2 MAN2A1 MAP4 USP36 EEF1B2 POMP SNW1 H6PD ARPC5L ZC3H15 ARHGAP29 UGP2 TSLIG2 PLEKHA1 HNRNPAB BDKRB1 SETD5 SLC25A5 NDUFV1 MRPS26 NIFK CHST11 NDUFB5 ANAPC13 ABCF1 ZDHHC9 DOCK11 HBP1 COX7A2L BACE2 SMC4 ATG101 TMX2 LRIF1 RAB5C BSDC1 CCDC85B HBEGF CHMP3 HIPK1 CHMP4A FBXO11 KIAA0040 CXCL3 AKR1C3 YPEL2 DPF2 IRF1 CHIC2 ASL HSPH1 CIAO1 EPN1 PEA15 KBTBD2 PHLDA2 ARID5A SELE CDC42SE2 GBE1 RPGR JOSD1 MED30 ACTR3 MTCH1 OGFR PLEKHF2 SLC41A1 UCK2 MT1E MRPS25 HSPA2 NEDD4L KLF11 TAF1C SLC9D1 ECPAS NDUFA5 CSNK1D SOD2 FXYD5 MAP1LC3B ATP5F1B CFL1 WBP2 DOC2B MAGI1 CDR2 FXR1 DEDD EFNB2 PODXL SPPL2A KDM6B TATDN1 SAP18 NOCT IGFBP3 NOL7 GOLPH3 SPATS2L PSMG2 GNA14 ZYX NDUFV2 UBXN7 CHD2 CLK4 FDFT1 SEC61A1 NME1 ARMCX1 FOSL1 TGFB1I1 ATP2B1 PDE3A TP53BP2 PGM5 FAM241A BRI3 PPP1R10 MALT1 SPRED2 SEMA6B AKR1C1 RAB1B PLVAP BAG3 TNFRSF14 CCDC59 EIF5A MED6 LRRFIP2 ALDOA EIF5 NUP58 DYRK3 COPS6 PPP1R15A MRPL36 TCEAL9 PNN NFIA SRSF2 BIN3 DDX27 HSPA1A SERPINB9 STK17A ZFAND1 KLHL24 SLC7A5 ABT1 JCHAIN OSMR UBA1 RPP21 PMEPA1 CYTH1 DAB2IP SDHD SOX17 PTS NRN1 DLL4 SMG1 SMIM13 NDUFS3 NTAN1 RCC1 SP100 PHACTR4 NOAZFP GAREM1 TPP1 BIRC3 IDI1 PHLDB1 MPDZ REV3L MKLN1 PSMD5 PHF23 GJA1 RDH14 GOLGA2 DDX3Y MXD1 DNAJC2 NELFE UBL3 SLC39A1 LCP2 G0S2 GAPDH PNRC1 BRMS1 DNAJA1 SLC39A10 NABP1 YME1L1 YBX3 MTREX SERTAD3 ATL2 DERL2 KLHL21 UBE2D3 HAUS2 GRINA MLF1 ARHGEF2 MEF2D YWHAG METRNL RND3 SQSTM1 HSP90AB1 TMEM248 SNTB2 PSMD13 GEM SUMO3 PFKP KITLG HLA-DMA DDX18 YRDC STIP1 SDE2 RAB32 GADD45G COPS5 SMARCA4 DAPK3 TMED5 TPI1 ICAM1 IRAK3 SMIM12 RANBP2 SIK3 CCRL2 ETFA CLINT1 UBE2J2 HNRNPC EPAS1 HAT1 GBP2 HMGA1 JAG2 HAX1 HELZ2 TLE4 EGR3 SRP72 CASP4 DUSP12 PNRC2 PLRG1 RGS16 WDR43 APOLD1 RAB5IF ITGA3 ELOVL5 PSPC1 ITGB5 CCT2 HMG20B PFKFB3 CNKSR3 PLAT USP37 OSBP TSC22D2 PDZD8 PGM3 UBR2 C11orf96 CLEC14A CCDC32 EIF2S1 SNRNP70 ID2 PLEKHO1 COX19 TRIM47 EIF3J ENY2 HOOK3 SLC50A1 POLR2C HNRNPA2B1 EEA1 SRGAP1 TRIP11 BCL2L1 ATP5PD TMEM109 RANBP9 IFIT3 HERC4 PLAUR OFD1 LYRM2 EIF3I ZBTB11 JUND FAM43A TJP1 FAM3C NRG3 SFPQ SH3BP5 YY1AP1 PLP2 PNP IVNS1ABP SNN CHMP1A USE1 RBKS RAPH1 HSPA9 REXO2 ATF4 SPG21 PPP1CA SEMA3F FKBP3 AAK1 STK10 SUCLG1 DHX15 CCDC82 NPIPB5 CSK PMAIP1 PDGFA TAF9 MID1 RB1 BMP6 EMC2 RAMP3 CDC42EP4 MYO1E MGLL CCT4 GPAT4 NPLOC4 FBRS EMP1 DENND5A LAMB2 PURB DNAJC1 TBC1D10A BTG3 C2CD4B DDX21 SERTAD1 AK6 EIF4A1 CLASRP ARHGEF3 KLF10 ROCK1 ZNRF2 SEC24A SNRPD2 CHST7 ZFP36 DNAJC15 CSNK2B AKT1 ARIH1 PIK3CA BCOR NFKBIZ TCF12 CHSY1 TACC2 ARL1 SMNDC1 SETD2 CCNT2 SELP CNOT2 ZCCHC10 CAMSAP2 TUBB6 RCN1 DUSP6 PLK3 NANS BTNL9 ATF1 RBMS2 NDRG1 RICTOR VEGFC SQLE VCAN CGAS RALGAPA2 PTTG1IP MAPRE1 KRT18 SH3GLB1 UPP1 HIPK3 PTRH2 NFKBIA RBM10 RGCC SAFB ZMYND11 HTRA2 OLFM1 IFITM3 SLC39A14 BACH1 NCOA3 RNF138 IFI16 MX1 PFDN1 PCNA LMCD1 HIVEP1 BUD23 GNG12 ZMAT3 HEXB COPS3 KHDRBS3 ARL15 PDCD10 PSMD14 ZNF267 RELL1 TNFRSF12A IKBIP HRH1 TLE3 P4HA1 CCT7 MRTO4 SLC20A2 RAB3GAP1 GGCT ZBTB35 TM2D2 PITPNC1 NFE2L2 MT1X KLF9 COX16 PNISR TMCO1 TMEM127 ALDH1A2 TPM3 UBAP2 MAPKAPK2 CEBPG FMR1 CSRNP1 ARID4B UBR1 NPM1 BCAR3 MRPL47 PPP4R2 TMEM242 SRA1 SERPINH1 NOP53 NEDD9 SMIM19 PDE10A C9orf72 FEM1C PHACTR2 MT1M TTC19 PPP1R18 LRIG3 NAA50 DIS3 BCL3 DNAJC4 WLS PLEKHJ1 APPBP2 ELL OSER1 LRPAP1 ZMIZ1 EIF2S3 UBE2V2 CPAMD8 KMT2E KDM3A EIF2AK4 YBX1 CDC42EP1 DLST SOCS3 PDLIM7 UBE2B TGIF1 MLKL KLF6 EIF1 RRBP1 CNIH4 TRAF3IP2 PHLDA1 FRG1 SURF1 ARL3 BHLHE40 RPP30 HNRNPA0 METTL9 PPP2R1B GNG5 DLC1 TLN1 DUSP11 NAA20 ZC3HAV1 GINM1 SUPT6H ATP5PO VCAM1 SWAP70 SRGN MFHAS1 TMEM185B RNASE1 BCL7B TBC1D9 GRPEL2 ANKRD17 MRPS16 CAND1 SLFN11 SAP30BP TERF2IP EPB41L3 INTS6 ANKRD10 USP12 CCN1 IFT20 ATP1A1 HNRNPM MT1A TLNRD1 CBR3 ZNF394 TOPORS UBAP1 PSMD8 CERS2 EIF3M BBX GLO1 STAT5B PMP22 NUCLEOLIN AP3S1 EIF2A PCDH17 BLOC1S6 ANXA1 PGLS HSPD1 COPE PSEN1 IL4R PTOV1 HIF1A AEN BCAS2 TRIM38 ACBD3 SNX17 CSF3 ADNP2 TSSC4 SAMD4A NPC1 CACUL1 CDK11A NDUFS4 SPTLC2 POLR3D MAP3K8 MECP2 TBC1D20 CSNK1A1 ETV6 ZBTB21 ELF4 BAIAP2 TAF7 ANXA11 RBBP6 IER5L COQ10B PPP1R14B HES1 BDP1 BCCIP FUBP1 MBD6 INHBB KIAA0232 CORO1B PHF1 MRPL18 CLEC2B LSG1 CCDC86 LDHB LDHA BZW1 PECAM1 FAM50A CKS2 BID IRF7 N4BP2L1 IRF2BPL SPHK1 DUSP22 ARID5B RPF2 TXLNG VPS4B SLC41A3 GABARAPL1 JMJD6 MAGT1 CMIP SMARCA2 HLA-DQA1 PRPS1 STK4 SLC39A13 BIRC2 HSPE1 TRIB1 UBE2D1 LOXL2 ARPC5 UQCRH LAMP2 WDR83OS PXDC1 TOP2B PELI1 ARF1 MYSM1 MMP1 WDR45B ADGRG1 OGT RHEB ELOVL7 ORMDL2 TNFAIP1 ROMO1 SNRPB MRFAP1 CASP7 CCT6A HADHB PPFIA1 DDAH2 ZFAND3 MRPS6 LBH TNFRSF10A HM13 INTS10 TM6SF1 ASRGL1 CCT3 LTC4S ISYNA1 DUSP16 RSL1D1 NRIP1 IL6 RARA GADD45B LRG1 ANKRD40 TUBB2A TMEM263 GNB4 HNRNPU OTUB1 NOP16 C6orf62 DYNLT3 BAD BRPF3 PHF20L1 TGIF2 PANK3 DPH3 SORBS3 FBXO30 ZNRF1 GRN FOXC1 TUBB4B KLF3 DNAJA2 NDUFB11 DBN1 PPIL4 FUS SEPHS2 EFHD2 NPEPPS NCOR1 OXSR1 ELK3 SLC1A5 DAZAP2 XBP1 SDHB RECQL PHB2 CAT CCDC124 MAFF UBB TSC22D1 IFT57 IFI27 NIP7 MRPS7 B3GNT2 SRSF7 YPEL5 UHRF2 FMNL3 LRP10 SMAD3 TXN TOR3A PVR NFIL3 SLCO4A1 SESTD1 EGR1 PIP5K1C MEDAG PROS1 TMEM115 SOCS5 C1orf21 SRSF9 MAX SLFN5 FN1 CKS1B PDLIM5 C14orf119 TCF4 ARHGAP5 STT3B NAGK PICALM KPNA6 NOP56 WDR26 RAC1 PPRC1 TTC1 TMSB10 AKIRIN2 PDCL3 GLUD1 MGA PRMT1 FAM107A DRG1 CHORDC1 AEBP2 MID1IP1 SART1 RASSF3 COMMD1 FAM120A DAAM1 PTTG1 LAP3 FBXW2 HOXB4

Column: 43587_2026_1247_MOESM10_ESM.xlsx-Fig_2d-Unnamed_1
Genes (25): FAM167B PTMA AREG IMPDH2 MARCKSL1 YBX3 KLHL13 CANX NUPR1 GPRC5A RORB CCDC85B FNIP2 BANF1 STEAP2 GPAT3 DKK2 SEMA3D SPRY1 PTPRF EIF5A EEF2 VEGFA PTCHD4 ALKBH7

Column: 43587_2026_1247_MOESM10_ESM.xlsx-Fig_2e-Unnamed_1
Genes (25): GJC1 PTPRG THSD4 CCL2 IGFBP7 HLA-DMB MYO1B RFLNB ID3 SLC39A1 BCKDK OSTC VWA1 COL4A1 ITIH5 PDE8B RGCC NPC2 APLNR PLVAP FCGRT COXFA4L2 TRIM47 CPM KRTCAP2

Column: 43587_2026_1247_MOESM16_ESM.xlsx-Extended_Data_Fig_4d-Unnamed_1
Genes (25): HSPA8 BTG1 EEF2 PTMA GAPDH AQP1 CHMP2A HLA-DPA1 AREG SRP14 CCDC85B VAMP5 IMPDH2 PTCHD4 MARCKSL1 TUBB S100A16 HLA-DRA MTURN TUBA1B PRELID1 IL32 C19orf53 TM4SF1 CD74

Column: 43587_2026_1247_MOESM16_ESM.xlsx-Extended_Data_Fig_4e-Unnamed_1
Genes (25): ADM5 ADGRA2 OLFML2A TMEM208 PXDN PTPRJ PLEC UNC5B MMRN2 ELN RBP1 OSTC KDR KRTCAP2 CD93 NUCLEOLIN PRR3 POLG2 CYP7B1 ZNF704 QKI MYBBP1A BCL6B COL18A1 MTO1

Column: 43587_2026_1247_MOESM16_ESM.xlsx-Exteneded_Data_Fig_4g-Unnamed_1
Genes (50): MGAT4C CHRM3 COL1A2 RASD1 CLEC4E LAMB1 HLA-DQB1 GAS7 CXCL1 PTGS2 PTCHD4 LPCAT2 PDGFD NEBL PLVAP RASGEF1B VWA1 PRKAR2B PTGDS BTNL8 FBLN2 SLC39A14 OLFML2A SEMA3E GSTM3 ARL4C SLPI IMPDH2 CYP4B1 CYP7B1 FOSL1 CD74 HOXB6 COL15A1 CXCL8 SLC16A13 MT1E LFNG PKHD1L1 ARHGAP42 CYP4F12 GPRC5A TBXA2R PIK3R3 PCDH7 AREG LPL GPR4 PRR29 CTSC
